Source: Rummagene, which extracts columns of genes from supplementary tables. Genes are given as human symbols even where the study used another organism, and not in the table's order.

Genes (23): TSPAN5, AXIN2, LRRC10B, DYM, NKD1, GLCE, OLFML3, SERPINI1, TCF4, FGF19, SIX1, CNTN1, BRMS1L, RBP1, NSMF, TMEM158, LEF1, PAM, DLX4, TPD52L1, SYT1, ANGPTL1, PDE5A
Column: tau-14-10-2975-supplementary.pdf-1-id

Paper: PMC12603816
